Paper: PMC3721665
Source: Rummagene, which extracts columns of genes from supplementary tables. Genes are given as human symbols even where the study used another organism, and not in the table's order.

Column: v1.xml-Table_3-Gene_symbol
Genes (7): RET EDN3 ECE1 NRG1 SOX10 EDNRB GDNF
